Paper: PMC3347324 (part 2 of 2)
Source: Rummagene, which extracts columns of genes from supplementary tables. Genes are given as human symbols even where the study used another organism, and not in the table's order.

Column: viruses-04-00581-s002.xls-72_hours-Gene_Name
Caption: of AKNA, MYC, and ANKRD1 mRNA transcripts was confirmed by qPCR (Figure 5 and **Supplemental Figures 1 and 2**)  XLS-Document (XLS, 484 KB)  Click here for additional data file
Genes (1411): AAK1 AARS1 ABCB8 ABCC10 ABCC4 ABCC5 ABHD5 ABLIM3 ABTB2 ACADSB ACSL1 ACTR5 ACVR1 ADAM17 ADAMTS13 ADARB1 ADGRV1 ADH6 ADM ADM2 ADNP ADO ADRM1 ADSS2 AEBP2 AFAP1 AFF3 AFF4 AGA AGFG1 AGO2 AGO3 AGPS AGTPBP1 AGTRAP AGXT AGXT2 AHCTF1 AHR AJUBA AKAP17A AKNA AKR1D1 ALAD ALDH16A1 ALDH1L2 ALDOC ALG2 ALPK3 AMDHD2 AMIGO3 AMOT AMOTL2 ANKRD1 ANKRD12 ANKS1A ANKS1B ANTXR2 ANXA3 AP1AR AP5S1 APOA2 AQP10 AREG ARFGEF1 ARFGEF2 ARFIP1 ARG1 ARHGAP29 ARHGDIA ARHGEF2 ARID3A ARL13B ARL2 ARL4A ARL5B ARL8A ARL8B ARMC10 ARSD ARVCF ASAH1 ASB13 ASB6 ASNS ASS1 ATAD3A ATAD3B ATF3 ATF4 ATG3 ATG4B ATG4D ATN1 ATP11A ATP11B ATP13A1 ATP13A2 ATP2B4 ATP5F1D ATP5MF ATP6V0A2 ATP9B ATXN2L AXIN1 B3GAT3 B3GNT7 B4GALT7 BACH2 BAD BAG1 BAMBI BANP BAZ1A BBC3 BCAN BCAR1 BCAR3 BCAS3 BCAT1 BEND7 BEST1 BEX1 BEX2 BHLHA15 BLOC1S4 BLTP3A BMF BMP2 BMP2K BNIP1 BNIP2 BNIP3 BNIP3L BOK BOLA1 BOP1 BORCS7 BRAP BRD1 BRD3 BRD4 BRD9 BRF1 BRMS1 BRPF1 BRWD1 BTBD1 BTBD10 BYSL C10orf95 C12orf57 C19orf25 C1orf35 C8A CAB39 CABLES1 CADPS2 CALD1 CAMK2N2 CAMLG CAMSAP1 CANX CAPN15 CAPN2 CAPN5 CAPN7 CARF CARS1 CASKIN2 CASP8 CBARP CBFA2T2 CBL CBR1 CBX4 CBX6 CCDC174 CCDC183 CCDC186 CCDC22 CCDC6 CCN1 CCN2 CCNJ CCNT2 CCPG1 CCSER2 CD151 CD55 CDC16 CDC42EP1 CDCA4 CDH2 CDK13 CDK14 CDK19 CDK2AP2 CDK5R1 CDK9 CDKN2B CDR2L CEBPB CEBPG CELSR1 CELSR2 CELSR3 CENPC CENPF CEP104 CEP170 CEP170B CEP76 CEP83 CGRRF1 CHERP CHFR CHKA CHMP4C CHN2 CHORDC1 CHST10 CHST3 CHTF18 CHUK CIAO3 CIAPIN1 CLC CLCN7 CLDN14 CLDN3 CLDN7 CLDN9 CLGN CLIC4 CLIP1 CLIP4 CLTA CMTM4 CNDP2 CNIH4 CNNM2 CNOT12 COG3 COG7 COMMD5 COMT COPE COQ4 CORO1B CORO7 CPE CPEB4 CREB3 CREB5 CREM CROCC CSF1 CSNK1G3 CSNK2A2 CSRNP1 CSRNP2 CSTB CTH CTNS CTTNBP2 CXCL1 CXCL2 CXCL5 CXCL8 CXXC5 CYB5R1 CYLD CYP20A1 CYP26B1 DAAM1 DAB2 DAGLA DAPK3 DBN1 DBR1 DCAF10 DCAF4 DCHS1 DCP1A DCP1B DCP2 DDHD1 DDIT3 DDIT4 DDR2 DDRGK1 DDX10 DDX19B DDX20 DDX27 DDX28 DDX31 DDX49 DDX55 DEGS1 DENND4B DEPP1 DERL1 DERL2 DGCR6 DGCR6L DGKH DGKQ DHRS4 DHRS7 DHX33 DHX34 DHX37 DIMT1 DKC1 DLAT DLG5 DNAJA2 DNAJA3 DNAJB5 DNAJB9 DNAJC10 DNAJC2 DNAJC3 DNAJC4 DNASE2 DNPEP DNTTIP2 DOCK11 DPH1 DPH2 DPH7 DSC2 DST DTNA DTX3 DTX3L DUSP1 DUSP10 DUSP12 DUSP16 DUSP4 DUSP5 DUSP7 DUSP8 DYM DYNC1LI1 DYNC1LI2 E4F1 EAPP ECE2 ECI1 EEA1 EEF2 EEFSEC EGLN2 EHD4 EIF1 EIF2B2 EIF3J EIF4EBP1 EIPR1 ELAVL3 ELF1 ELF2 ELK1 ELK4 ELL ELOB EMILIN2 ENAH ENC1 ENOX2 EP400 EPHA2 EPO EPS15L1 ERAP1 ERF ERN1 ERO1B ERP44 ESF1 ESRRA EXOC3 EXOSC4 EXOSC5 EXOSC8 F12 FABP1 FABP3 FADD FADS3 FAF1 FAHD1 FAM135A FAM13A FAM177A1 FAM20A FAM50A FAM50B FAM53B FAM53C FBLIM1 FBN1 FBRS FBXL14 FBXL18 FBXL2 FBXL6 FBXW5 FEM1A FEZ2 FEZF2 FGF2 FGFRL1 FHIP2B FHOD3 FJX1 FKBP10 FKBP2 FKRP FLCN FLII FLNC FLRT2 FLRT3 FLVCR1 FMNL2 FMO5 FNBP1L FNBP4 FNDC3B FOSL2 FOXK2 FOXO3 FOXP4 FOXQ1 FRAT1 FRAT2 FST FSTL1 FSTL3 FTSJ1 FURIN FUT1 FUT5 FYN FYRD1 FZD9 G6PC3 G6PD GADD45A GAK GAN GAREM1 GATA2 GATA6 GBE1 GCAT GCC1 GCLC GCNT1 GCNT3 GDF1 GDF15 GEM GGNBP2 GIGYF1 GIPC1 GIT1 GJB1 GJC1 GK2 GLA GLI1 GLRX3 GLS GM2A GMPPB GNA13 GNAQ GNAZ GNB1L GNG10 GNG5 GNPTG GNS GOLGA1 GOLGA4 GPATCH4 GPR35 GPRC5C GPSM1 GPT2 GRB14 GRINA GRPEL2 GSN GTF2B GTF2H1 GTPBP4 GTPBP6 GTPBP8 GULP1 GZF1 H1-1 H1-10 H1-4 H2AC18 H2AC20 H2AC25 HAGHL HAUS6 HCAR2 HCAR3 HDAC3 HDAC4 HDAC9 HECA HELZ2 HERC1 HERPUD1 HES4 HEY1 HID1 HILPDA HINT3 HIVEP2 HLCS HM13 HMGCS2 HMGN4 HNF4G HOXC13 HP HPR HPS6 HS3ST3A1 HS3ST3B1 HSD17B14 HSPA13 HSPA5 HSPA9 HSPB1 HSPB8 HSPH1 HYAL2 HYOU1 IARS1 IBTK ICA1 ICAM1 ID1 ID2 ID3 IER2 IER3IP1 IFITM3 IFNAR2 IFRD1 IFRD2 IGDCC3 IGFBP7 IL17RA IL17RD IL32 IL4R IL6ST INF2 INHBA INHBE INPP1 INPP4A INPP5E INSIG2 INVS IP6K1 IPO7 IPPK IRAK2 IRF1 IRF2BP2 IRGQ IRS1 IRS2 ISG15 ISG20 ISL2 ITFG2 ITPKC JADE2 JADE3 JAG2 JAK1 JAZF1 JDP2 JMY JUN JUNB JUND KATNB1 KCMF1 KCNG3 KCNMB3 KCTD12 KCTD15 KDSR KEAP1 KIDINS220 KIF21A KIF21B KIF5B KIFC3 KLC2 KLF10 KLF11 KLF13 KLF15 KLF4 KLF6 KLHDC7B KLHL11 KLHL18 KLHL21 KLHL24 KMT5C KPNA3 KPNA4 KREMEN1 KRT18 KRT19 KRT8 KRTCAP2 KTN1 LACTB2 LAD1 LAMA3 LARS1 LCLAT1 LCOR LENG1 LETM1 LGALS3 LHFPL2 LIF LIMK1 LIN37 LITAF LLGL2 LMLN LMNA LMO4 LONP1 LONRF3 LOX LPXN LRRC14 LRRC4 LRRC8A LRRC8D LRSAM1 LTBP1 LURAP1L LUZP1 LYSET LZTS2 MAEA MAFF MAFG MAFK MAMDC4 MAML3 MANF MAP1B MAP1LC3B MAP1S MAP3K10 MAP3K12 MAP4K3 MAPK12 MAPK8IP1 MAPK8IP2 MAPK8IP3 MARK4 MBD3 MBNL2 MC1R MCAM MCFD2 MCL1 MCM3AP MCOLN1 MCOLN3 MDM2 MED15 MED16 MED17 MED22 MEF2A MEF2B METRNL MEX3B MEX3C MEX3D MFHAS1 MGA MGAT4C MIA2 MIB2 MICAL1 MICALL1 MID1IP1 MIDEAS MLLT1 MLXIPL MLYCD MMP14 MNT MOB1B MON1B MORC3 MOSPD1 MPZL2 MRAS MRM3 MRPL34 MRPL48 MRPL58 MRPS12 MRPS26 MSI2 MTDH MTG2 MTHFD1L MTHFD2 MTHFD2L MTMR6 MUS81 MYBBP1A MYC MYCBP2 MYCL MYEF2 MYO1A MYO9A MYO9B N4BP2 N4BP2L2 NACC2 NAMPT NAPRT NARS1 NBEA NCDN NDOR1 NDRG1 NDUFS7 NEB NENF NES NEURL2 NFE2L1 NFIL3 NFIX NFKB2 NFKBIA NFKBIB NFKBID NFKBIE NFXL1 NIBAN1 NIFK NINJ1 NIPA1 NKIRAS1 NME3 NOB1 NOC3L NOL4L NOP16 NOSTRIN NOTCH1 NPAS2 NPDC1 NPRL2 NR0B2 NR1D1 NR1D2 NR2C1 NR3C1 NR4A1 NRCAM NRIP1 NRP2 NT5C NT5C1B NT5E NUMBL NUP58 NUS1 NVL OCLN OPA1 OPLAH ORAI2 ORC5 OSBP2 OSGIN1 OSGIN2 OSTM1 OXTR P4HA1 PABPC1 PABPC3 PACS1 PAFAH2 PAIP1 PANX1 PAQR3 PARD3 PARP3 PATZ1 PAWR PCBP1 PCBP2 PCBP4 PCK2 PDCD7 PDE3A PDE4D PDGFA PDLIM2 PDLIM3 PDPK1 PDRG1 PDS5B PDZK1 PELP1 PER1 PES1 PEX1 PEX14 PEX16 PFKFB2 PFKFB4 PGAP6 PGK1 PHC1 PHF14 PHGDH PHIP PHLDA1 PHLPP1 PIAS1 PIAS3 PICK1 PIDD1 PIEZO1 PILRB PIM3 PIP4P1 PITPNM1 PITX1 PKD1 PLA1A PLA2G4C PLCG2 PLEC PLEKHA3 PLG PLIN3 PLK2 PLPP1 PLPP3 PLXNA1 PLXNA3 PLXNB2 PMAIP1 PNMA3 POLB POLD1 POLG2 POLM POLR1A POLR1C POLR1G POLR3C POLRMT POMT1 PPAN PPARGC1B PPFIA1 PPM1E PPP1R15A PPP1R15B PPP1R3C PPP1R8 PPP2R2B PPP2R5A PPP3CB PPP4R2 PPRC1 PRDM4 PREB PRELID3A PRICKLE3 PRKAA2 PRKAR1B PRKRA PROSER2 PRSS23 PSAT1 PSEN2 PSMD6 PSMG1 PTBP2 PTDSS2 PTMS PTOV1 PTPDC1 PTPN21 PTPN23 PTPRK PUF60 PUS1 PXK PYCR3 PYGB RAB11B RAB32 RAB37 RAB3IL1 RAB9A RABEP2 RABGGTB RABL3 RABL6 RAD50 RAD51D RAI1 RANGAP1 RAP1GDS1 RASD1 RASEF RASGEF1B RASSF1 RASSF7 RBCK1 RBL1 RBM24 RBM28 RCAN2 RCL1 RCN1 RDH14 RECQL5 RELB REPS1 REV1 REV3L REXO4 RFNG RFXAP RGS2 RHBDD2 RHBDD3 RHBDF1 RHBDF2 RHOB RHOBTB1 RHOF RHOQ RHOT1 RHOU RHPN1 RIF1 RIOK3 RIOX1 RIPK1 RMP64 RNASEH1 RND3 RNF139 RNF166 RNF41 RNF44 RNF6 RNH1 RNPEPL1 RO60 RP9 RPF2 RPGR RPIA RPL13 RPL41 RPLP2 RPP25 RPP38 RPRD1A RPS16 RPS2 RPS21 RPS6KC1 RPUSD1 RRAD RRAGC RRM2 RRN3 RRP1 RRP12 RRP7A RRP9 RRS1 RSAD1 RSBN1 RTCA RTEL1 RTN4RL2 RTRAF RUNX1 RXYLT1 S100P SACS SAMD4A SBDS SBF1 SBNO1 SCAMP1 SCAND1 SCARF2 SCLY SCMH1 SCO2 SCYL2 SDC3 SDF2L1 SDSL SEC23IP SEL1L SELENOS SEMA3B SEMA4C SEMA6A SEMA7A SENP6 SEPSECS SERPINA11 SERPINE2 SESN2 SETD7 SETMAR SFT2D1 SFXN4 SGSH SH2B3 SH3BP2 SH3KBP1 SH3PXD2A SH3RF1 SH3TC1 SHB SHMT2 SHPK SIAE SINHCAF SIPA1L2 SIRT1 SIVA1 SKI SKIL SLC12A2 SLC12A7 SLC16A4 SLC16A7 SLC17A2 SLC17A9 SLC19A1 SLC1A4 SLC1A5 SLC20A1 SLC20A2 SLC22A15 SLC25A10 SLC25A25 SLC25A6 SLC26A1 SLC26A11 SLC26A6 SLC27A4 SLC2A11 SLC2A4 SLC2A6 SLC2A8 SLC32A1 SLC33A1 SLC34A2 SLC35B3 SLC35E3 SLC35F6 SLC38A2 SLC3A2 SLC43A1 SLC43A2 SLC4A11 SLC4A5 SLC4A7 SLC52A2 SLC5A10 SLC60A2 SLC66A1 SLC6A9 SLC7A1 SLC7A11 SLC7A5 SLC9A1 SLC9D1 SLITRK2 SLX9 SMAD6 SMAD7 SMCR8 SMG1 SMG6 SMIM29 SMNDC1 SMOC1 SMOX SMTN SMURF2 SNTB1 SNX18 SNX19 SOCS3 SORBS1 SORL1 SOWAHC SOX4 SOX9 SP100 SP5 SPAG9 SPARC SPATA13 SPATA20 SPCS3 SPHK1 SPHK2 SPIRE2 SPNS1 SPOCK2 SPON2 SPRED1 SPRY2 SPRY4 SPSB2 SPTBN1 SPTBN2 SPTBN5 SQSTM1 SREBF1 SREK1 SRF SRPRB SRSF6 SRXN1 SSR3 SSR4 SSTR2 ST3GAL1 STAG1 STC2 STEAP3 STIM2 STK38L STOML1 STX17 STX18 STX3 STX6 STXBP3 SUCO SULT1C2 SURF6 SUSD1 SV2A SWAP70 SWT1 SYNGR3 SYNM SYT11 SYTL5 TACC2 TAF1 TAF1A TAF1C TAF1L TARS1 TAX1BP1 TAX1BP3 TBC1D12 TBC1D16 TBL2 TBL3 TBPL1 TBX2 TCF12 TCF7L2 TCP10L TDG TEAD3 TEAD4 TEDC1 TENT5A TENT5B TERT TES TFAM TFDP2 TFE3 TFEB TGFBRAP1 TGIF2 THAP7 THAP8 THBS1 TIGAR TIGD5 TIMM44 TJP1 TLE1 TLE4 TLNRD1 TM2D3 TMC7 TMCC1 TMED5 TMEFF1 TMEM115 TMEM260 TMEM33 TMEM37 TMEM44 TMEM60 TMPRSS9 TMX3 TNFAIP2 TNFRSF10D TNFRSF12A TNFRSF1A TNFRSF21 TNKS2 TNPO1 TNPO2 TNS1 TNS3 TOB1 TOGARAM1 TOLLIP TOX3 TP53BP2 TP53INP1 TP53RK TPRA1 TPST2 TRABD TRAF2 TRAF3 TRAF4 TRAM1 TREX1 TRIB1 TRIB3 TRIM11 TRIM2 TRIM35 TRIM47 TRIM65 TRIM8 TRIP6 TRMT10C TRMT2A TRMT6 TRMT61A TSC2 TSEN15 TSPAN4 TSPYL2 TSSC4 TTC17 TTC21B TTC39A TTL TUBA4A TUBB3 TUBE1 TUBGCP6 TUT4 TWNK UAP1L1 UBC UBN1 UBXN4 UCHL5 UCKL1 UGDH UGT1A6 ULBP1 ULK1 ULK3 UNC50 UNC5B UNKL UPF1 UPF3A UPF3B URB1 URB2 USP15 USP20 USP54 UTP11 UTP14A UTP3 VANGL1 VAPA VCAN VEZT VIM VPS13C VPS18 VPS37C WARS1 WBP1L WDFY2 WDR24 WDR35 WDR45 WDR62 WDR77 WEE1 WFS1 WIPI1 WNK2 WRN XAB2 XBP1 XPO5 XPOT XRN2 YARS1 YARS2 YRDC ZBTB10 ZBTB16 ZBTB20 ZBTB21 ZBTB35 ZBTB4 ZBTB45 ZBTB7B ZC3H13 ZCCHC10 ZEB1 ZFAND3 ZFAND5 ZFHX2 ZFP36L1 ZFP62 ZFP69B ZFP91 ZFPL1 ZFPM1 ZGPAT ZIC4 ZKSCAN7 ZMYM5 ZMYND11 ZNF141 ZNF142 ZNF205 ZNF263 ZNF274 ZNF280B ZNF302 ZNF319 ZNF324 ZNF35 ZNF354B ZNF418 ZNF425 ZNF451 ZNF473 ZNF48 ZNF510 ZNF516 ZNF532 ZNF543 ZNF550 ZNF552 ZNF574 ZNF579 ZNF598 ZNF71 ZNF74 ZNRF2 ZSCAN2 ZXDA ZZZ3

Column: viruses-04-00581.pdf-0-Ensembl_Gene_ID
Genes (19): ALPK3 ANKRD1 BHLHA15 FIBIN FLNC FUT1 GDF15 HDAC9 INHBE KLF4 KLHDC7B LTBP1 NIBAN1 RASGEF1B SH2B2 TAF1L ULBP1 UNC5B ZXDA

Column: viruses-04-00581.pdf-0-Gene_Name
Genes (18): ALPK3 ANKRD1 AREG BHLHA15 FLNC FUT1 GDF15 HDAC9 INHBE KLF4 KLHDC7B LTBP1 NIBAN1 RASGEF1B TAF1L ULBP1 UNC5B ZXDA

Column: viruses-04-00581.pdf-1-Ensembl_Gene_ID
Genes (25): AKNA ARVCF ASNS ATF3 BACH2 BBC3 COQ10B DUSP8 FGF2 GEM GLI1 HID1 HSPB8 MTHFD2 MYC NPDC1 PACC1 PLA2G4C RASD1 SESN2 SLC16A4 SLC22A15 SLC34A2 SLC3A2 TNFRSF12A

Column: viruses-04-00581.pdf-1-Gene_Name
Genes (22): AKNA ARVCF ASNS BACH2 BBC3 COQ10B FGF2 GEM GLI1 HID1 HSPB8 MTHFD2 MYC NPDC1 PACC1 RASD1 SESN2 SLC16A4 SLC22A15 SLC34A2 SLC3A2 TNFRSF12A

Column: viruses-04-00581.pdf-2-Ensembl_Gene_ID; viruses-04-00581.pdf-2-Gene_Name
Genes (5): CSF1 DUSP1 LARP6 SLC5A10 SLC6A9

Column: viruses-04-00581.pdf-3-Ensembl_Gene_ID
Genes (12): AQP10 CD300LF EGR1 FEZF2 GALR2 GK2 HCN1 KCTD12 PRR15L PSMC3IP S1PR1 SLC32A1

Column: viruses-04-00581.pdf-3-Gene_Name
Genes (10): AQP10 EGR1 FEZF2 GALR2 GK2 HCN1 KCTD12 PRR15L PSMC3IP SLC32A1

Column: viruses-04-00581.pdf-4-Ensembl_Gene_ID
Genes (8): CFHR5 CLDN14 EPO FGF19 HCAR2 PPOX PPP2R2B SERPINA11

Column: viruses-04-00581.pdf-4-Gene_Name
Genes (11): CFHR5 CLDN14 EPO FGF19 HCAR2 HCAR3 HP HPR PPOX PPP2R2B SERPINA11
